Gene lists read by software from the paper's tables and supplementary files (Rummagene). Names were converted to human gene symbols, whatever the organism studied; row order is not kept.

Genes (13): CDC25C, CHEK2, DTX3, ENO1, GAPDH, HDAC6, MSH2, NRIP1, PAX7, TCP1, XPA, ZKSCAN5, ZNF16
Column: 41392_2020_330_MOESM1_ESM.docx-0-Abbreviation
Caption: HDAC6 and E6-associated protein (E6AP)/UBE3A, an E3 ubiquitin ligase,5 as FHL1-interacting proteins (Supplementary Table **S1**)  Supplemental material

Genes (11): ANXA8, CCDC9, EIF1, HERC1, PHKG2, PNKP, POLR1D, TCAF1, TRIM3, TRIP4, TXNIP
Column: 41392_2020_330_MOESM1_ESM.docx-1-Abbreviation
Caption: HDAC6 and E6-associated protein (E6AP)/UBE3A, an E3 ubiquitin ligase,5 as FHL1-interacting proteins (Supplementary Table **S1**)  Supplemental material

Genes (15): CCDC6, DDX6, EIF2D, FDXR, FOXJ3, IRF7, MUL1, PIAS2, RSRC1, SEPTIN6, SMOC1, SRSF3, TRIM3, TXNIP, WDFY1
Column: 41392_2020_330_MOESM1_ESM.docx-2-Abbreviation
Caption: HDAC6 and E6-associated protein (E6AP)/UBE3A, an E3 ubiquitin ligase,5 as FHL1-interacting proteins (Supplementary Table **S1**)  Supplemental material

Genes (8): FHL1, HDAC10, HDAC6, SGPL1, TRIM3, TXNIP, UBE3B, UBE3C
Column: 41392_2020_330_MOESM1_ESM.docx-4-Gene
Caption: HDAC6 and E6-associated protein (E6AP)/UBE3A, an E3 ubiquitin ligase,5 as FHL1-interacting proteins (Supplementary Table **S1**)  Supplemental material

Paper: PMC7573597
